Paper: PMC9618568 (part 13 of 47)
Source: Rummagene, which extracts columns of genes from supplementary tables. Genes are given as human symbols even where the study used another organism, and not in the table's order.

Column: 41467_2022_34255_MOESM12_ESM.xlsx-PT2-Unnamed_0
Caption: (Fig. 2b–d). The final snATAC-seq library contained a total of 128,008 peak regions among 50,**9**  Supplementary Data 9
Genes (1656): TEX11, MAP4, FGF2, ODAD2, UCN3, LRRC20, SPAG5, MRPL40, CTNNA2, KIRREL3, MAPT, WWC1, ADD1, CASTOR1, DGKG, SLIT3, HCN1, SLC13A2, UPB1, ARL3, TNS2, DGCR8, TNNI3K, PNPO, PDP2, MZB1, DAB1, KIF12, ENPP6, TRPC1, MYO1D, UTRN, ACTG1, SEMA3A, TMEM25, ADGRG1, PXDC1, ADAMTS19, ZNF814, MICAL3, MSRB1, TMEM52, RFTN1, CMBL, IQGAP3, NFAM1, TMEM243, KLF9, PAX5, NELL1, HIP1, GRAMD1B, KATNIP, MAST2, GLG1, PCDH11X, SYN3, MDH2, ATP11A, XYLT1, SLC13A3, CELSR3, KIF26B, NHERF1, LAMA1, MTMR3, RXRA, TSHZ2, NLRP1, ZNF512, KCNJ1, MYOF, SLC38A1, AP2B1, TMEM115, TRIP4, HPCAL1, MAB21L4, E2F3, ABLIM2, KCNK9, LRRC45, PLAUR, TRIM9, AMOTL1, ERI1, PFKP, HLA-DMA, MTNR1A, ST8SIA6, HPN, BEAN1, ANO1, ADAMTSL3, AGO2, WDR18, ATP2B3, SORD, STRA8, NR1I3, SRRM4, SH3BP4, PTGFRN, KANK4, ACSS1, ANKRD34A, F13A1, B3GALT5, PPARA, TLE1, MAML1, LPIN3, AGMAT, ANKRD30A, SLC27A2, CD96, EHD2, TJP1, SMYD3, DENND5A, SLC37A4, MTUS2, ITPR3, GRIA1, ABR, SFMBT2, MYO7A, POLR2H, TANC2, EPN2, PREX1, ELL3, FBP1, CLSTN3, AKNA, TMEM130, SLC9A5, CDH1, MAPK1, VTCN1, PGR, ZNF276, FMNL3, FILIP1L, ABHD14A, ENPP4, ST6GAL1, ANKHD1-EIF4EBP3, BOC, SNRPD3, CDH12, QTRT1, BRD2, ZNF831, ALDH1A3, ABCA13, PDE1C, LDLRAD4, CACNA1A, DCC, ASS1, PEBP4, SPATA2L, LIMCH1, CHST3, MLLT1, TMEM120A, LETM1, NFKBIZ, SKI, ZNF804A, PACRG, ASB13, DISC1, ATP5MC2, STAB2, P4HA2, SS18L1, RHBDF2, XAB2, STIM1, ENTPD5, PLAC1, SNTG2, LRRC4C, DLGAP1, MYEOV, MTMR4, TREH, AJUBA, MBD5, UVSSA, PARP10, MTHFS, NAPRT, KIF6, MID1, PNP, DUSP28, NALF1, RASGRP1, THRA, RPS6KA2, KLHL30, FANK1, INSR, ZSCAN2, ABHD6, MAN2C1, IDNK, SORL1, SUSD1, PRPSAP1, GRK5, MAD1L1, NNMT, GUCD1, DSCAM, SEMA6C, FRY, PRKCQ, MPST, LRATD2, ZBTB7B, OTOF, DAB2, MOB3B, KATNAL2, EHHADH, IQCK, KCNIP1, NRXN3, CHD8, EYA1, GHR, PTPRO, TTC9, IL2RA, FAT3, PDZD2, FIRRM, MAPK11, GSK3A, POLR3H, CDC26, CLDN6, PADI1, ZC3H7B, GPC5, KLHL29, PSMD11, DNER, TUT1, FMN2, AK4, LRRC1, MACF1, LNX1, PACS1, TNFRSF12A, NECAB1, TMTC1, ANK1, SNAPC2, SORBS1, TSPAN8, CCBE1, LGR5, SLC35F1, SRA1, COA7, PCDHA1, CSMD2, INPP4B, DYNC2I1, ALK, ARHGAP23, DUSP5, SOX5, PCBP3, DCDC2, SAFB2, PCDHA5, TRPC4AP, AMPH, ADAMTS10, RNF43, ANXA4, ADM2, SLC5A12, SHANK1, NRIP1, MTTP, LHX4, AEBP1, KIAA1217, ARHGEF10L, GNAO1, LRRC7, FBLN5, DENND1C, ELAVL4, KCNK5, FERMT2, KLHL26, PDZK1IP1, ZBTB16, LOXL2, USP2, ANKRD44, ZNF34, FRMD5, PPP1R18, ANO4, SGIP1, ETS1, SLC25A44, MYO18B, NKAIN4, TRPM8, SLC25A34, LIPC, DOCK3, CHRM3, CLMP, RALGPS1, EPHB1, MYRF, CDK10, ELFN2, PCCA, CYP4F12, RAB11B, LYSMD4, PTCHD4, BBOX1, DDX11, BAIAP2L2, KBTBD8, HRH2, IGFBP4, SLC5A1, MME, SLC17A9, CGNL1, PRLR, SETD7, FXR1, ABCA2, DEAF1, PRKCH, FAM178B, NR2F6, ADCY5, KCND3, IRAK2, UMODL1, MAGI2, SNX22, CFAP221, FAM9B, PRCD, DENND2B, EPHA2, NOX4, INTS9, TRAPPC3, ALAD, MARCHF10, PHF20, HMGA2, RAD18, MAP3K7CL, NDUFA11, ACADL, ZP3, VCL, GIPR, EDIL3, ACSF2, ADARB2, SRPK2, FGF12, PMEPA1, PPP2R2C, PLXNA3, MYO1B, SWAP70, BHLHE40, SLC37A1, PCK1, TWIST2, TGFB2, SDC1, ITPKB, CBLN2, GLIS2, CMKLR1, SYT13, EEF1AKMT3, DACH2, LUC7L2, ANXA8L1, HAGH, DOK7, FAM107B, CC2D2A, ABTB3, MICAL2, CALD1, PECR, ETV6, MIOX, PKD1, TSPAN9, RBM47, PDLIM1, MUSK, ASB2, NSD1, PRICKLE2, TFB2M, ST20-MTHFS, CLIC4, SMTNL2, BLTP2, AGAP3, AMDHD2, PCK2, SESN2, PRKG1, CCDC192, ACO1, RHOF, SKAP1, SLC22A7, BMPR1B, TTC23, RNF146, PCGF2, ABCC1, ITGAE, SRSF2, LARP1B, SQLE, ITGB8, EGFLAM, TMEM184A, ZGPAT, AKR1E2, KLF15, SLX4IP, PANK1, TNIP1, PRIM2, PRKCB, STK33, EFNA1, VAV2, RBFOX3, FOXN3, C9, LTF, BRD9, CPAMD8, CYSTM1, MPRIP, MRC2, GAK, NUGGC, SRGAP3, NF1, KRABD1, ANKRD11, CLDN2, SIGIRR, ATP7B, CST3, PAK1, AK2, LARP4, SDHC, ARHGDIA, PLEKHM1, PYY, ACOT6, FPGT-TNNI3K, BICD1, TDRD9, PXDN, REXO1, KCNIP3, SHC2, SERPINF2, ADD2, KCNMA1, FKBP5, CRY1, ATP1A1, OVOL2, PCDHA11, CFAP20DC, BDH1, GRIA3, ASAP2, ALDH1A2, CAMK2G, IDS, RUNX1, PPFIBP1, PRKD1, AP3D1, CECR2, ITGB6, RFX8, DDC, AGT, IL6R, EMILIN2, MAN1C1, KCNH5, NPR3, RP1, S100A2, CYP4A11, PPP1R3A, DDX31, GRM3, DYNC1LI1, XPR1, GABBR2, NPLOC4, QTMAN, UBR5, IPCEF1, CUX2, AKR1B15, MYORG, LRP1B, FRMPD4, DNM3, RAB3D, GNG7, LRRC24, COL23A1, MYT1, CALN1, SERINC5, PTPRT, AKAP6, PCDHA9, NLGN4X, LAMA3, SSUH2, STC2, CNOT12, RTN4RL1, MALRD1, CDH22, EBF2, ZBTB7C, CTTN, ZFPM1, TTC21B, HES2, EYA4, KRT80, SACK1D, CLDN10, RPH3A, OSBPL3, IFT88, AGXT, FRMD4A, AQP11, GADL1, CRIP3, MROH2A, KCND2, BCAT2, GRID2, GALNT10, DPP6, KIRREL1, KCNC3, MCC, HM13, CES2, PANK4, ENAH, NDST1, SLC4A5, BTBD16, DIO1, EIF4G3, PPP1R16B, KCNJ15, MSRA, FGF13, MCRIP2, VSTM4, PLEKHG3, XKR4, LIN52, POLN, PCDHA10, ABCC2, GPS1, GPT, SORCS1, CYB5A, SEC16A, CDCP1, RAC3, SLC2A4RG, ABCA4, PMVK, H6PD, GCC1, CHAD, ALDH6A1, SEMA3B, ITGA3, LTBP1, PAK3, ANKS1A, TMEM101, GRIP1, DNAJC2, FGFR1, EHD4, UXS1, PIEZO2, ZFHX3, ARPP21, ABHD14B, LMTK1, SLC5A3, TCHP, SLC6A13, GGA1, TRMU, PSME4, TMEM132C, FAM110C, FMC1-LUC7L2, CSMD3, ANO3, CACNB4, FDXACB1, SCARA3, ADGRA1, AXL, CADM2, ACMSD, ITGA6, FAM222A, GLIPR2, TAFA1, PECAM1, NCS1, RNF152, NELFB, NEK6, RCN1, COL22A1, BOK, CD40, KCNN1, CHLSN, HELB, MYO5C, PMM2, NRDE2, C10orf90, HIPK2, GRHPR, HPSE2, POR, PCNA, PLXNB2, RUBCN, SNAP25, KYAT1, TMEM41A, ATP8B1, ZC3H3, GGT1, SERBP1, DKK3, HMCN2, ZBTB46, FMO5, ATP9A, AKT1, PXN, AGPAT2, ZFYVE21, CACHD1, LBH, WDR72, RASEF, SYNE2, ABHD14A-ACY1, CRB2, ADGRB3, ATP6V1C2, SLC24A4, TPCN1, BAZ1B, SLC6A19, PEPD, ZNF365, ROR2, FBRSL1, ACTN1, SLC47A2, LONRF2, SIPA1L2, CACNA1I, GC, IP6K3, SLC27A6, EPHB3, BACE2, ACY1, ADAMTS9, ST3GAL6, SETBP1, RANBP10, FBLN1, SLC25A48, GREB1, FBXL5, PRR5-ARHGAP8, SGPP2, NRG3, SLC7A1, EMX1, GRM5, RNASE4, TSHZ1, KCNH6, DENND6B, DNAH5, SOD1, AFF3, CNGB1, CAV3, RGS7, RELL1, ADCY2, ANXA11, SFXN2, EFHD1, CCNYL1, SYT16, PPARGC1B, SUSD2, EIF4EBP3, NCAM1, TRRAP, TM7SF3, GRINA, CAV2, NCALD, ZNF385D, JDP2, LBP, ZFPM2, ANKMY1, CYP4F3, ADAM12, TPST1, SIN3B, CLIC6, HIVEP1, CNTNAP3B, UNC80, MAMDC4, PLEKHG6, IL15RA, VMAC, SEL1L2, GCAT, GCNT3, KSR2, ADAMTS2, STON1, CYGB, IL12RB1, ENTPD2, ZFAT, PFKFB3, ARHGEF10, SLC31A1, KRT86, PHF19, PLEKHF2, MT1H, NTRK2, TGIF1, EML1, PANX2, AHCY, NEGR1, NFATC1, TNC, RUSC1, DHRS3, CCDC57, MGLL, ZEB1, LPAR1, ALOX5, GNGT1, ARHGAP22, EDC3, MMP26, CCDC88C, GPC3, PLB1, MCTP1, UBE2I, CELF2, CNNM2, CREB5, EPHX2, KLF7, AGBL1, ABTB2, PLCXD3, HEMK1, DNAH9, ACTR6, CTDSP1, MYBPHL, RASGEF1C, SLC25A1, SYNJ1, FLT4, DPEP1, AKT3, FBXO31, NXPE3, CPED1, ZSWIM4, STARD8, ST3GAL3, SNAP29, GRM4, IRAG1, TIE1, USH2A, PSD3, CTNNA3, EEF2K, HECW2, TAFA5, TUB, ARHGAP28, TNFRSF25, PRKCD, TNRC6A, SHMT1, ATP8A2, SLC5A8, FBXL7, IHH, ERRFI1, TMEM132D, LRTM1, UBASH3B, TNR, POMGNT1, CLSTN2, RYR3, LETM2, VCAN, RORC, TSPAN5, EMX2, STK11, STXBP6, PNPLA3, ANKFN1, FOSL2, PPP1R16A, B4GALNT2, KLF13, ANPEP, SAMD12, FMN1, PDLIM2, DOCK10, HNF4A, CHPF, MMRN2, PHF3, MAP7, TOB2, CHST8, ALPK2, SRGAP2, GRM8, TEX2, DLST, DMD, COL25A1, PPP2R2B, RASA3, SNX29, MIGA2, SGCZ, MAML2, SDK2, KCNQ3, TUBA1C, PRKCZ, APOBEC3G, ZNF43, LDB2, UNC5C, GALNT7, EPB41L5, MSR1, MYO1C, COL26A1, TNIK, TNFAIP8, ITGA11, TCP11L1, RIMS1, GRIK4, CTSD, CDH18, PTPRN2, MYD88, CDK12, IL17RE, SLC16A9, SCAMP2, GRM7, MLXIPL, PLD6, SH3PXD2B, COL24A1, CDK6, MT1X, EXOC6B, VWCE, NEO1, VWC2, SIRAL2, GPN1, EPB41L3, KCNMB2, PALM, RBP5, PHYHIPL, SREBF1, CPXM2, AHNAK2, GRB10, MAEA, RAB1A, QNG1, ALKBH5, EYA2, CISH, SPHKAP, PAK2, ZBTB48, GPR143, CXXC5, PCBP4, PKNOX2, SLC45A4, OSBPL9, RUVBL1, LGR6, ARHGAP27, INPP5D, UNC5D, NELL2, R3HDML, DNAJC16, LAMA4, TMCC2, ASH1L, ZNF483, ADPRHL1, SEMA6D, TTBK1, RSKR, SIN3A, SSH1, MYC, RBMS2, SYT2, TMCC1, COQ8A, MAOA, RASAL2, HACD2, NIBAN2, SORCS2, BAIAP2, CRIP2, TMT1A, PXDNL, GPD1, MUC12, MGAT4A, GPRIN3, MDGA1, MRPS6, LRRC28, SERPINA3, SH3BP2, SLC25A25, SARDH, MOGAT2, LRP2, PRTFDC1, FAAP20, SAMD4B, GAS7, TUBA1A, BCL11A, RNF215, GLI2, FUT6, PPP1R9A, DBH, GAL3ST1, TPCN2, MYO3A, KCNH8, SCIN, CCR3, NICN1, PLXND1, NXN, DAPK2, HHAT, ACAA1, EPHB2, LRRK1, TBCD, AFAP1, HSPE1, AMZ2, CAPN1, PPP1R12B, SYTL2, RNF212, GIT2, PDE4D, SLC12A7, GALNT17, HK2, CACNA1B, DIAPH2, SLC6A20, PLOD3, EPB41L1, GAB2, SLC22A24, GLT8D2, SLC25A47, HDAC9, TPM4, TRIM5, NOTCH1, TNS4, FSCN1, EXOSC8, IL1RAPL1, STK39, TRAM2, SCRN2, MFSD12, MTCL1, BABAM2, RDH13, SLC3A1, CUBN, SLC12A6, PRR5, MT1G, MEGF11, TMEM131L, DDX10, ATP6V1B2, RGS22, MRC1, ERG, SLC44A1, TTC38, TMIGD3, RAB3B, ADAMTS20, LRPAP1, NPAS3, ACE2, PTH1R, HPD, BPI, MGAT1, MSRB3, ACE, RAP1GAP2, TST, MAG, CFAP77, SLC23A1, PARD3, EHD1, PROM1, SENP8, FBN2, RBMS1, SCN10A, EPB41L4A, NOD2, PCNX3, SEMA5B, ESRP2, FAM167A, PC, IL18R1, SLIT1, SGCD, SCLY, ACOT7, RAPGEF4, CYS1, FIS1, MTMR10, ADGRD1, NRXN1, REEP1, COX14, FAM20C, CD247, EMC3, NTNG2, PTAR1, GTPBP1, ADGRG6, CTDP1, KALRN, ANTXR1, MRGPRF, BKGD, DAB2IP, AGFG1, RAB43, NKAIN2, FBXO9, DPP10, BAHCC1, BAIAP2L1, SYT14, FLNA, RIDA, ACOXL, PLCB4, UNC13A, ASTN2, MTCL3, NFIX, ALDOB, NFATC2, MAP3K13, CEP112, EFCAB13, CIPC, NPNT, NUP210, VPS41, PPAT, PARD6B, GLMP, PITPNM3, FSTL4, PHACTR1, FAM110B, G0S2, ATP1B1, FAM162A, NOTCH2, AKAP12, CAP2, TOMM40L, APBB1IP, NRG1, STKLD1, SLC38A8, MED13L, FOXQ1, HS6ST3, PIP4K2A, SLC7A13, ADTRP, TPK1, GPR153, EEIG1, SUCLA2, RBFOX1, IPPK, AGPAT3, ATP2B2, ZNF366, CLYBL, AKT2, NFKBIB, BBOF1, DNMT1, PLSCR1, TMEM178B, TPT1, CRYZL1, CRYM, DAGLA, SPHK2, TMEM186, CCDC85C, SLC16A13, HSPG2, SERF2, ZFR2, WNT5A, LARGE1, RIGI, LMTK2, SRCIN1, KCTD16, SAMM50, LINGO2, TMPRSS2, SH3TC2, ERICH1, PREX2, GGACT, EFCC1, FLI1, PROB1, SEC14L1, TSPAN18, PITPNC1, MGAT4C, ZNF423, DLEC1, TCF4, TTC28, PGAP4, ZNHIT1, TOLLIP, ERC2, SOWAHB, LHFPL6, SPNS2, GPR132, PRKAR1B, TMEM212, PTPRE, TENM2, ETNK2, TAF4, TRIM2, HAAO, SCUBE1, DUSP6, CDH11, KCNQ5, CHRNA4, CA13, DCAF12, PCDHA6, ENOPH1, WDFY4, DDX56, SH3GL3, LRRC8C, ETNPPL, MYH9, SHANK2, COBLL1, FAM174C, NKD1, CACNA1C, ST8SIA1, NFIC, RYR2, FCHSD2, FGFR3, LRP4, P2RX7, PLSCR4, TBPL1, PLEKHH2, PPIL2, HS3ST4, SERPINE1, MVK, ZNF532, TXNDC11, TGFBR3L, PLCH2, IQCJ, FHOD3, NOP56, EBF1, DPP9, GRIN2D, SLC51B, TIMP3, PDE8A, KLRG2, DZIP1, PDE9A, HMOX1, CHRM2, NEDD9, ITGB3, FBXL13, UBE2H, ECE1, NRL, GRIN2B, ACOT13, CAPN15, METRN, SELENOO, POU2F3, NCOA4, CTNND2, TNXB, PGP, PIK3CD, ASIC2, ADORA1, GSE1, LMTK3, TMEM108, PAQR7, RAB11FIP4, EVPL, IFI16, KRT7, CFAP54, LRP5, RUNX1T1, FGGY, AQP1, IGSF3, TTLL5, SCN9A, ARHGAP40, CCNG1, MACROH2A1, JADE2, NCOR2, RORA, TMEM70, TBC1D22A, GRIK2, THSD7B, CFAP46, SLC44A4, CAMK2B, CA10, ZNF513, TRPV3, DNAH17, TTYH3, RCL1, LAMC2, CLDN4, EVL, NHSL2, RPL37A, ABCB1, ATG9B, CNTNAP2, PCDHA3, MYL3, THSD4, AGXT2, CAMK1D, MYO9B, FMNL2, CCDC33, PIERCE1, TPH2, AGBL4, CYB561A3, WDPCP, ADAMTS5, DAZAP1, ST3GAL1, NEURL1, EPS8L1, TBC1D13, MBOAT1, KCNK3, CORO2B, SLC6A18, EIPR1, PHF2, CLTB, POU6F2, DGLUCY, DGCR2, EPS8L2, ZHX1-C8orf76, NSMF, NIPA2, SUB1, PCDHA8, SLC25A10, CEP128, CFAP251, RIMS2, SALL1, ECHDC2, OGG1, SYT12, PLD5, SURF4, KCNK2, MUC1, CADPS, BACH2, LLGL2, NINJ1, SLC17A1, TIPE1, TIMP2, SPECC1, PDE6A, SHROOM3, GRAMD2A, SLC66A2, KNDC1, GLYAT, FUT8, RGS6, FBXL2, ARHGEF16, TENM3, KCNB1, PTGR1, ANO2, NR6A1, HOMER2, HOXC6, NFASC, MYO16, LMX1B, SLC39A14, CYRIB, CDKAL1, CUEDC1, CDH13, PLG, TRIM35, GUCY1A2, FNDC3B, SLFN12, SCUBE2, SSX2IP, SH3RF3, KHK, LRRTM4, AKAP1, SEMA5A, SLC8A1, CLCN2, FTCD, AFMID, ESYT3, SPRY1, MARCHF1, MTARC2, RASSF4, GRIK3, IL1RAPL2, PKP1, THOC6, ARHGEF38, G6PC1, EFEMP2, DOP1B, GET4, PCYT2, COL5A1, APP, SLC22A11, SBF2, TLNRD1, TESC, UBE2V1, GYPC, BNC2, ZNF436, CACNA2D3, RAB36, APC2, MYO1E, RALYL, BIN1, ZNF536, OSBPL5, PCDHA4, NSMCE2, ADAMTSL1, TBL1Y, TSPEAR, LSM14B, CMSS1, MORC4, CRYL1, TSKU, EPHA6, NIT2, ALDH2, HDAC7, NEU4, ANKRD33B, ADGRL1, PRR16, TRPM3, MTCL2, ACACB, ESPN, KCNAB2, SLC23A3, HMGB1, TRAF4, DLGAP2, DFFB, MT1F, NTM, GABBR1, PCDHA2, PTPN3, LMO1, SLC6A12, HEBP2, NAGS, GNB5, SUSD3, NHEJ1, DST, SCAP, PLCE1, PCTP, SLCO3A1, SLC2A11, NAV3, ITGA2, PTK7, ASAP1, HK1, LRFN2, CDH4, EBF4, LIME1, KAZN, FREM2, STAG2, HRH1, RAB11FIP5, GPR155, POMT2, SPG7, CRTAC1, TRAPPC12, RIPOR2, VDR, MMP15, TMEM198, ATRNL1, SMOX, SLC5A11, SLC25A20, GLI3, SORBS3, PCDHA7, C12orf42, PPP4R4, PAX8, KCNN3, SAMD5, ZFAND5, VRK2, ADAMTS18, CHST11, NOS1, STEAP1B, HGD, PAH, SLC35F4, DNAJC18, TUSC3, C3, DOCK2, MTR, IDH1, ZNF83, LEMD1, RAD51B, MRPS2, BTBD19, PALLD, ZNF710, COMMD7, SMTN, RASGEF1A, MAPKAPK3, IQSEC3, KIAA1755, ATP7A, ERBB4, PAPPA, AJAP1, ME3, LSAMP, PDGFD, GADD45G, PACS2, CBFA2T2, RTTN, MTSS2, SPTB, CLIP2, FIGNL1, MRPS22, TADA1, AMER1, HSPB8, MRAS, ACVR2B, THNSL2, RAB11FIP3, WSCD1, SSPN, RPN2, GPER1, SYDE2, NOP14, EPHX1, CRISPLD2

Column: 41467_2022_34255_MOESM12_ESM.xlsx-PT3-Unnamed_0
Caption: (Fig. 2b–d). The final snATAC-seq library contained a total of 128,008 peak regions among 50,**9**  Supplementary Data 9
Genes (900): ARSI, GSN, PEPD, MT1G, DOK5, HIVEP3, SLC16A9, CLSTN2, MYO1B, PCK2, KCNH1, JUN, DIXDC1, SBSPON, IL1RAP, SLC3A1, FGFR1, ERRFI1, NR1H2, ANKFN1, THBS2, MME, GRIA1, PAQR5, TOX2, FUT6, AFMID, AFF2, CSMD3, WNT2B, TAF1D, PALLD, TUBB3, NRXN3, GLG1, PRICKLE2, KCNIP1, DACT2, SLC45A4, CPNE4, STK39, ENPP1, SLC37A4, RTEL1, GRID1, TMEM132E, ANP32A, UMODL1, SELPLG, ZBTB7C, LYRM9, ZMYND8, SIM1, BMP7, TUB, SLC5A3, AGO2, ESPN, PTGIS, SLC8A2, ALK, DCPS, DSCAML1, CMTM3, ETS1, LGR5, ADGRG3, SLC16A3, CATIP, STAB2, SLC24A3, MTHFD2L, SMARCD3, VAV2, INSYN2B, SH3PXD2A, SH3BP4, PPP2R5E, DMD, MTSS1, NAV3, KCNB2, TRIM71, FGF12, RAP1GAP2, MYT1, SLC35F3, UGT1A6, PCNX2, LTO1, AFF3, FNIP2, ANO2, ITGA1, PDE4A, DTNBP1, RNF43, GALNT17, MYO18B, NOTCH1, ARHGAP15, PHACTR3, COMMD7, PTH1R, ZFAND5, SPIRE1, ME3, TOLLIP, CRTAC1, KSR2, PALD1, MFSD1, TSHZ2, GFPT2, PPP1R12B, DAZAP1, NFATC1, DNAH9, ANGPT2, PDE1C, MAPT, MARCHF10, VARS2, SLC2A1, DPEP1, SLC8A1, ADAMTS2, E2F3, ASTN1, PKD1L1, MATN2, SLC35F4, POLR2F, WNT7A, CRISPLD2, COL18A1, SLC25A42, CTNNA3, IHH, MRLN, PHLDB2, FBXO34, CMBL, KRT80, RHEX, SLC13A2, ATP2B2, PARM1, TNIP1, TMEM163, PAH, SMOX, FHL2, PLAC1, MCUR1, SLA2, FAM151A, MYO9B, MT1H, TNFRSF21, HIF1A, CDH4, CA10, NPEPPS, KIF26B, DNER, LIMD1, NOD1, SLC39A11, WNK2, KYAT1, PDLIM1, WDR18, HOXC6, ZNRF3, CCN4, HOXA3, SEMA4D, SLC19A1, C19orf12, SPATA12, NFATC2, UGT1A9, PEBP4, INSR, ANO4, LDB2, FNDC3B, TPH2, FMNL3, AHNAK2, PNKD, BACH2, SNX29, HS6ST3, PDZK1IP1, MYO10, MCC, SLC27A2, PXDN, FRMD3, TIMP2, RBFOX3, PAX2, SLC47A1, KCNJ16, UBASH3B, RAPGEF4, PID1, RPL37A, ZNF385B, SYNPO, POR, C19orf81, ADARB2, GSDME, C10orf90, HPSE2, TNC, RIMS2, KCNT1, CACNA1A, PCDHGA11, PHACTR1, FAM178B, PLCE1, IGFBP4, HNF1A, SLC6A1, ACSF2, MYOZ3, GATM, ARHGEF10L, FTO, KRT86, ASIC2, SDC1, ALDH2, FRMD4B, KCNQ3, HS3ST1, FANK1, FBRSL1, MYH9, EFHD1, IP6K3, ST8SIA1, ENAH, PDLIM7, LYN, CADM2, SYTL2, PTGFRN, ALDH1L1, TBL1Y, FAM47E, NRL, CHLSN, TP53I11, SLC7A1, OSMR, SLC5A12, SYNC, MTARC2, MAP1B, ATP8B1, DPP6, IFI16, FXYD6-FXYD2, LPAR1, KCNK9, PCDHGC4, SLC66A2, CLIC6, SIGIRR, SLC25A48, KCNT2, TRPM8, NAV1, XYLT1, COL8A1, DDC, PDGFB, PSG8, DOCK9, FILIP1L, DSCAM, NIBAN2, EXOC6B, STK32B, CUEDC1, COL16A1, OSBPL9, GRHPR, PADI3, PCDHGA12, COBLL1, CAPN2, CHRNA4, RIPK4, TTC39C, RAMP1, MOB3B, CACNA1C, LSP1, ADIRF, DKK3, SUSD3, KCNAB1, HOXA9, AQP1, PLXNA4, SOX13, GOT1, UGT1A8, SPECC1, PCK1, UTY, FLVCR2, SARDH, DBN1, MEGF11, UQCC1, ACMSD, AGPAT3, SEMA6D, ROR2, THRA, MYO1E, TM7SF3, MTUS2, GUCD1, ST6GAL1, BAG3, SHMT1, NOS1AP, GPAT3, MEI1, SPTB, ADM2, RAB11B, PRR5, BMPER, GALNT18, ETV6, RORA, POU2AF1, H2AC6, CREB5, LOXL2, KHK, CACNA1B, MLXIPL, TENM2, AKT2, GREB1, FCHSD2, PLEKHO2, USH2A, VCL, GPR132, STIM1, EXT1, PTH2R, MAP4, PLB1, KLF15, PRKCE, CCND2, SLC6A9, AKT3, GPR158, NHEJ1, SLIT1, DST, GRAMD1B, UPP2, ARHGEF3, VSTM4, WDR1, NTM, MICAL2, ABCC3, ADORA1, EPHA4, PRDM16, LAMA4, PKNOX2, BEAN1, PADI1, G6PC1, TMEM132D, RYR2, OVOL1, ACE, SRPK2, RBM47, APBA2, PPTC7, CTNNA2, DAB1, PSD3, FIBCD1, SNRPD3, PECAM1, ZFAT, HAAO, PAPPA2, SYNJ2, CSMD2, LHFPL3, TIAM2, GAS7, UNC5B, CMSS1, ERC2, CALN1, NEURL1, PANK1, TMEM132B, NLGN4X, JDP2, SLC1A2, MRTFA, PTPRN2, PRR5-ARHGAP8, LGR6, LAMC2, PCBP3, C16orf95, SLC39A14, ACADL, EMX2, KCNH5, JHY, HHAT, CACNA2D3, MPRIP, LEMD1, NSG1, DENND2B, TRERF1, DISC1, LMO1, PPP1R14C, RUNX2, BRINP1, SLC7A7, UGT8, TTC28, ADAMTSL3, ADGRG1, PIP4K2A, XKR6, TSHZ1, PDZD2, GNA14, AKNA, NPR3, TUBA1C, LHFPL6, FGD6, FXYD2, PAK3, ITGA3, MGLL, GSG1L, COL19A1, CDH22, GLIPR2, NUGGC, LIMK1, FREM2, ASIP, PCDH11X, CDH12, INPP5D, AHCY, KCNMA1, PIEZO2, EPHA6, XIRP2, CIT, DIAPH2, GLYAT, HYDIN, SYT12, CEP112, CNDP2, RAPGEF5, FOSL2, FKBP5, AGXT, ATP8A2, NNMT, LPIN2, ATRNL1, CXCL14, CRYAB, SPOCK1, LAMA3, CC2D2A, LDLRAD4, AK4, NLRP1, CLDN19, ZNF365, MYL3, GGACT, LIFR, UGT2B7, CNTNAP5, ADAMTS10, PLCB4, VANGL1, DYSF, DNAH8, TEX11, SHANK2, LRP1B, LTBP2, IL1RAPL2, RYR3, USP2, PRKAR1B, MYCN, APP, NT5DC3, ITGA11, CTTNBP2, ABLIM2, ERGIC1, TPCN2, AMOTL1, SGCZ, EIF4G3, SGCA, HS3ST4, MAL, LINGO1, MYOF, ADCY7, PCGF2, PRPSAP2, PPARA, TPM4, PRMT8, SLC6A19, MALL, RP1L1, CDH13, TRIM9, CDCP1, RBMS3, PRKCD, GPD1, IL15RA, EPB41L1, CELF2, SORL1, TSPAN15, LSAMP, KIRREL1, ANTXR1, PCDHGC5, ADAMTS15, TYW3, EBF1, RTN4RL1, EPHB1, VWF, AGBL1, KIRREL3, PAX5, SSUH2, CRYM, TFCP2L1, GRIK3, TBC1D4, UGT1A10, ZBTB16, SLC26A1, HSPA1B, SORCS2, PLPP3, SERPINF2, ZNF697, STOX1, TSPAN18, BABAM2, FOXP4, PDK2, MAP2, TSPAN12, CALD1, DAPK2, SCAMP2, ECHDC2, RAB11FIP1, SLC13A3, IDNK, GALNT10, CDKL1, SH3GL3, NCAM1, C1orf21, NXN, PLEKHA6, LHX4, TSPAN8, SSPN, KRT7, DACH2, SLC28A3, FOXP2, IMPA2, PRKCH, PLXNB2, NINL, VEGFA, TCP11L1, ITPR3, ANPEP, SH3PXD2B, KCNIP4, SORBS1, SORCS1, CNBD1, COLEC12, THSD4, CFAP54, SLC24A4, RNF152, MGAT4A, UGT1A7, MSRA, CAV2, ADAM12, SLC2A4RG, RPH3A, ARHGAP22, XKR4, DOCK2, EML1, NALF1, AFAP1L2, CADPS, KCNB1, ADAMTS9, MCRIP2, SLIT3, MTCL3, IFT43, SYT2, UST, STAB1, ZBTB47, RBFOX1, LIN52, IRAG1, SRGAP2, IQSEC3, PRTFDC1, PROM1, ALDOB, TNXB, CORO2B, CLMP, ARHGAP10, PRR5L, IFFO2, OTOF, UBE2H, ST8SIA5, IRX3, MAD1L1, PDE6A, FBLN1, NR3C2, CLIP1, SORCS3, EHD2, CUX2, ALOX5, ETNK2, PCSK6, LIMA1, BAIAP2, ACSL1, ABTB3, NDRG1, TMEM212, COL4A3, SSTR1, MRPS6, SLC26A9, EPHB2, NRTN, TWIST2, MSRB1, ZFPM2, B3GALT5, MGST3, CHST13, RNASE4, DLC1, PTPRE, IQSEC1, PHGDH, OLFML2A, DPP4, SAP30BP, DOCK3, CYP4A11, TMEM132C, ABR, TSC22D3, KCNK5, GPT, NKAIN2, PDZRN3, SYT16, ACAA1, SDC3, DCDC2, SLC6A12, CRACDL, TPRN, ELK3, CACNA1I, ABTB2, RAD18, NF2, PPIL2, FIGNL1, PLAU, KLF13, ADGRF5, AXL, COL15A1, LTBP1, ELN, MYEOV, NFIX, LARP1, AGXT2, ACOT11, PDE1A, RUNX1, TMC7, PDZK1, PAPPA, ATP1A1, WDR70, KBTBD11, ARHGAP23, HNF4A, ERG, GRIN2B, PAPLN, CNTN6, ADAP1, CBFA2T3, CHST3, GAS6, ST3GAL3, GGT1, EXD3, SLC5A1, C3, ZSWIM4, FGFR3, GRB10, HIPK2, PPP1R16B, MEIS2, PREX1, COL25A1, PC, ZNF423, RASA3, ARHGAP40, NEK6, TANGO6, RFX8, FRMD5, BCAT2, PDE3A, WNT10A, TEAD2, RREB1, ZNF536, CPA5, GAB2, DNAJC16, NFE2L1, CAPN3, FBP1, NCS1, DLGAP1, CNGB1, FRMPD4, CLDN11, ACTN1, BAMBI, VPS13B, ATP9A, CYB5A, ACKR3, MALRD1, FAT3, CSF1, PITPNM3, PMEPA1, UNC13C, NKAIN4, BTBD16, SH3RF3, CAPN15, GHR, GLI2, SMYD3, RXRA, PRLR, ASS1, PDK4, VCAN, CD44, TMEM44, SSH1, EFNA5, CASZ1, PCED1B, LRRC20, NPAS3, MYO16, CCDC85C, TANC2, SMTNL2, CFLAR, ST7L, IL1RAPL1, SIPA1L2, GPX3, LDLR, NSMCE2, MGAT4C, GRK5, ARHGEF16, ITGB3, ASAP1, PTPRO, SLC6A13, TIAM1, ARSG, LONRF2, EYS, ZNF385D, GABBR2, VDR, CFAP47, DLGAP2, RAB11FIP3, MAP3K7CL, NTN1, HRH1, BHLHE40, NOS1, RAB31, SLC34A2, HSPB2, SDK2, NRG3, PLEKHG4, MAOA, PARP10, TAFA5, CNTNAP2, MRPS22, LRRTM4, ASB2, TMEM130, MAST4, SGCD, GRIK4, SEMA4A, ARSB, INPP4B, TMPRSS2, PPP2R2C, MAB21L4, HABP2, PRR15L, KLF9, NDUFAF6, PRKG1, COL13A1, SLC16A12, ABCC8, PTPRT

Column: 41467_2022_34255_MOESM12_ESM.xlsx-PEC_PODO-Unnamed_0
Caption: (Fig. 2b–d). The final snATAC-seq library contained a total of 128,008 peak regions among 50,**9**  Supplementary Data 9
Genes (883): GAS7, IL36R, BHLHE41, CFAP47, A4GALT, FXYD6-FXYD2, DGKD, KLHL29, LPP, DACH2, ZNF10, UGT2B7, KCNK9, MYRF, ENG, PLEKHA1, ZNF385D, CTTNBP2, CYP1B1, GALNT14, ADRA1B, ATRNL1, TLE1, IMPA2, TGFBR2, AKAP12, PPFIA2, KHDRBS2, NPSR1, NTRK2, ANKFN1, MEI1, C12orf42, AFF1, DTNBP1, ENPP1, MVB12B, TYW3, FGFR2, PHF12, DCC, SLC16A12, MALRD1, PAPPA2, SNX5, SDK2, CSMD2, NOS1AP, SLC67A1, ZNF846, FRAS1, NLGN2, ERGIC1, TRAF3, SLC7A2, CSPG4, FAM194C, CHST11, COX7A2L, GFPT2, SCARA5, TANC2, FOXP1, CADPS, INPP4B, BCL6, RGS6, TSPAN12, ZNF816-ZNF321P, CLDN16, PTK2, PDE9A, MRPL33, IFFO2, HSPB2, LAYN, DIXDC1, MAGI2, GRID1, GALNT18, DOCK3, NFKBIZ, RPH3AL, SLC35F3, LYN, NHSL2, TSC22D3, CRISPLD2, KIF1A, PEG3, IGSF21, KCNK5, MROH1, RBKS, SEMA4D, CFAP90, CDH13, ZFY, PODXL, LRP1, SPAAR, ZFAND5, MYO9B, JUN, DAP, BIN1, CEP295NL, CSMD3, VPS35L, DHRS7B, ZNF365, CRACD, SEMA4A, LRIG3, EFHD1, KCNH8, GRM5, EVL, ANKRD44, SUFU, GNA13, SPOCK3, PTPRJ, KLF9, AAK1, SLIT1, GRIA1, LEPROTL1, FOS, COL5A1, EPB41L1, EML1, GOT1, XRCC4, IL1RAPL1, NRXN1, PDE4C, C1orf198, OPCML, ARNT2, THRB, ARHGAP11B, SLCO4C1, EPHB2, TNS1, RIPK4, IQSEC1, NBDY, FOSL2, IRAG1, RARB, DMD, DGKB, KCND3, NKAIN3, ELL2, LGR6, HNF4A, ST6GAL1, PTPRT, ASPSCR1, TEX11, INSIG1, CCDC146, ZNF618, MAPT, SUSD3, SLC39A14, CDH12, JAK1, BCR, ZBTB16, CDH16, ASIC2, TCERG1L, ZNF436, SPEG, NR4A1, PTGDS, CNKSR2, DNAJC11, FMN2, CNTNAP2, PEMT, CYP3A5, RASSF10, TBC1D5, PTGER4, TRAM2, GRB10, SGPP2, MCPH1, HS6ST3, TMEM132D, ALPK3, USH2A, ESAM, PELO, CDH22, LRP2, SCNN1A, LTBP2, TNFAIP8, GRIK4, LTBP4, FTO, EGR1, SMG6, CENPP, REDIC1, DPP6, PGS1, DPP10, TUB, CES4A, SAMD5, PRKX, ADAMTS1, CYREN, RAP1GAP, SPOCK1, PLEKHA6, DNAJC22, LPAR1, NFATC1, HHAT, GRIP1, IL6R, ASAP2, PLXNA1, FAM124A, LIFR, SCFD2, VPS13D, ABCA13, PLEKHA7, SPTBN1, DSCAM, PLEKHM3, BACH1, AKT3, ZFYVE9, VAV2, SGMS2, PRMT8, OTUD7B, LSAMP, PDZK1IP1, UNC5B, PKNOX2, NR1H2, SPHKAP, MYO1E, AFDN, BCL9L, SRFBP1, GPAT3, DNAJC14, ALDH1A1, EPHA6, TOX2, ADAMTS15, ZMYND8, CDC42EP3, PRR5L, ADGRB3, STK24, MOB3B, PTPRN2, TJP2, GNG4, ASS1, ALS2CL, BNC2, ATP8A2, PCDH15, PLA2G15, SBF2, ROBO2, ATP8B1, TBL1Y, SYNPR, CNTN1, CEP112, NBN, C10orf90, NEK8, TIMP2, SLCO3A1, MAML2, SIPA1L2, RAB11FIP3, LMX1B, CNDP2, CLIC6, ADAMTSL1, PRKAR2B, SRGAP2C, MAP4, SYT7, CPNE4, PITPNM3, GRIA3, PID1, TNRC6A, IGFBP4, SUPT3H, LRRN4, LRP1B, MYLK, SORCS2, PLEKHG1, CNTN5, SLC2A1, HINT1, KLF13, MBNL2, EDAR, ANKRD33B, DSEL, ST3GAL3, IL1R2, PPP2R2C, HEY2, ITGA1, TTN, TMEM132B, CFLAR, UTY, KIAA1328, CCDC91, LIMA1, PRR5-ARHGAP8, SGIP1, SPIRE1, PKIB, ERI3, P3H2, RERG, PRUNE2, CHODL, OMA1, MYO16, ACSL5, MCC, KCNIP1, ADAMTS19, MTMR12, DPYD, ALK, GSAP, GALNT17, TIAM1, PLOD2, TNFRSF8, PPP2CB, TTC39B, SRSF2, PDE1C, PLCG2, EYS, RPTOR, MYO1D, RPH3A, CNTNAP4, INTS3, BCL10, PRLR, TMEM256, POU5F1, CNTNAP5, MSC, CALD1, CLDN1, CALN1, USP2, ALDH1A2, MTR, RFTN1, ADGRG2, COL22A1, ITGA11, EDN1, ARID3A, THSD7B, NFYA, FAM110C, HFM1, VCAN, ERP27, RYR2, UNC79, ST8SIA1, GSG1L, CSF1R, CASZ1, VCAM1, GRK3, MGLL, ERI1, THSD7A, WDR74, PTGER2, ENTPD1, CUX2, NXN, BICD1, MT1F, ERI2, MCTP1, IGFBP5, CDH4, ME3, RIMS2, GTF2IRD1, FXYD2, ECT2L, FAM135B, DIP2C, RUNX1, SMIM20, ABCG1, GRM1, INTS12, ASTN2, JAG1, MTHFR, ADGRL2, PFKP, SERTAD2, LHFPL3, SLC45A1, ALPK2, PRKG1, GABRG3, ZDHHC14, CDH1, DOCK2, RPL37A, FNDC1, GALNT13, PTPRO, ADAP1, FIBCD1, ACMSD, RRM2B, TRPM3, FKBP5, CACNA1H, LHFPL6, HOMER1, SRGAP2B, L1CAM, PPFIA4, KIF1B, RUNX2, KIF12, PLXDC2, MICAL3, CLIC4, EPCIP, TINAGL1, FBXO34, DIPK2A, DIAPH2, ANKRD55, SLC6A13, PREX1, PDE1A, GRK5, THOC2, SLC3A1, MET, ARHGEF3, BICC1, CAMK4, PMEPA1, NID2, CYP19A1, C12orf60, DENND2B, WDR91, PLAC1, HSPA1B, GRID2, PAG1, CD9, TMEM132C, MACC1, PCED1B, PCNX2, NLRP1, TULP4, BKGD, EMCN, CSRNP1, TENM1, KCTD1, NFIX, TMEM40, LIMCH1, UNC5D, PDE4B, HS3ST4, IDI1, ADAM12, PHACTR3, PLEKHG2, ARRB1, ZNF395, FBXL20, SUSD1, MNT, NEDD9, DCUN1D3, SDC3, SLC4A10, TMEM135, RAMP1, PAX8, CACNA1I, NCAM2, FOXO3, ZBTB20, GLT1D1, VWA2, SMYD3, CDH2, SRGAP2, PHEX, IGSF1, NR1H4, SAXO1, DNAJB4, KCNIP4, DNAAF9, NPLOC4, CRYZL1, SHISA6, CELSR1, SPRY2, ZNF804A, DNAH17, ZNF385C, DNER, UBASH3B, HMG20A, PXDNL, MYO9A, GPRC5C, ERC2, SLC7A6, ARHGAP10, KIF13A, ZHX3, NACC2, LRRC75A, RABGAP1L, TMEM150C, COL25A1, ELK4, MAP1B, ZFP36, PAX2, NSMF, EVC, CACNA1E, RBM20, LEMD1, COL12A1, GRIK1, KIFC3, IQUB, PER1, COTL1, LMX1A, PC, RXFP1, ITGB3, BTG2, GPR158, FAM149A, NKAIN2, ERRFI1, COLGALT2, MAPK7, CTNNA3, KCNC3, LBR, PLXNA4, ANOS1, ZFP36L1, JAKMIP2, MME, RIPOR2, WDFY4, KIAA2012, IRF2BP2, SRPK2, HIPK2, DNAH12, CNKSR3, SEL1L3, SSPN, GPC5, GUCY1A1, PCK1, DUSP1, PLPP3, TRERF1, PSD3, LGR4, KCNB2, MB21D2, CACNA1A, HPCAL1, ADAM19, INHBA, HCN1, DSCAML1, CPM, DACH1, XKR6, ZMAT4, TENM4, TGIF1, DLGAP2, MYRIP, NELL2, SETBP1, MYLK3, GALNTL6, SLC24A2, COBLL1, ANGPT2, VTI1A, MEGF11, FBXO21, FOXJ1, ANKS1B, BMPER, SLC4A11, BAIAP2, DNAH14, NEURL1, TEAD1, SNTG1, HSPB8, EFCAB8, RAD54L2, PDK4, SIK2, ENTREP2, CACNA1C, DCDC2C, DNAH8, IQGAP2, MBD3L1, TIAM2, MEGF6, FLVCR2, ST6GALNAC3, PDXK, MAF, PECAM1, DCDC2, PAX7, NTN1, PPARGC1A, GRIK2, CA10, SMCO4, TMOD1, CLMP, CLMN, CNTN6, BSN, ADGRG6, RGS12, CRYAB, MYH11, CYP3A43, FAM20C, ADCY5, LTBP1, HPSE2, SETD3, EZR, MARCHF10, GLUL, PALM2AKAP2, FSTL5, FGF1, ELF3, TMEM131L, SLC8A2, GABBR2, PCDH11X, GSTCD, SNX29, TENM2, PTPRM, SYNPO, WDPCP, RIC8B, LRATD2, LAMC3, ARHGAP15, COX19, RBM47, TENT4B, MRPS22, DDN, WNK2, FER1L6, DDC, TNIP1, CCDC85A, TUBB3, EMX2, TTLL11, PCF11, SPECC1, SHB, RUNX1T1, VASH1, IGFBP2, FLNB, KCNIP3, ADARB2, KCNMA1, PON1, TGFBI, RNF220, NTNG1, PRUNE1, NPR3, FAT1, GPX3, TNXB, ZNF556, LRRN2, TPCN1, UGCG, RBBP8, MFHAS1, COL4A1, HIVEP3, EIF2AK3, DYSF, PLEKHG5, SPIDR, DNAH11, TSPAN15, FGF12, PUDP, DMGDH, SH3PXD2B, CHST8, CFAP299, RASGEF1B, HMCN2, MEF2C, CLU, SLC35F1, CACNA1B, ROR2, ASAP1, GPC6, NRG3, LINGO1, GABRR2, SLC2A9, TAF1D, CBFA2T3, COL15A1, RECQL5, SLC6A6, SMOX, FAM107A, GRIN2B, COL21A1, SH3TC1, HS3ST3A1, KCNJ16, CATIP, SYT2, PDLIM3, CASTOR1, INPP5D, PPP2R1B, FBXL19, CLDN11, IQCJ, RNF152, TIMP3, NPAS3, PTPRD, CDYL2, TLCD1, TWIST2, IL1R1, XKR4, NFASC, ANTXR1, TAFA5, RBFOX3, COL18A1, PEBP4, CTPS2, SLC24A4, HK2, SMAD7, ALDH1A3, CORO2B, LDLRAD4, LRBA, PLEKHM1, UPP2, MAOA, STXBP5L, SLC19A2, PARD6B, ZNF697, PLXND1, TMEM179, EXOC2, LDLRAD3, RIN3, EFNA5, MTUS2, DLG2, IL1RAPL2, EPHB1, GLIS3, PIK3R1, SLC6A11, IL2RA, TACC1, FARP1, FGD5, AGBL1, H2BC5, NF1, PAPLN, IP6K3, FRMPD4, KCND2, NAV1, TRIB1, CYSTM1, NR4A3, CCDC33, TPM1, SGCZ, NEBL, LIMD1, SYT16, CNBD1, HMGCS1, NOD1, RHEX, NEDD4L, KLF6, ATF3, NLGN4X, UBC, FUBP1, SLC9A9, SULT1C4, PECR, PCP4, CHRM2, ARHGAP22, TMEM263, SV2C, ZIM2, SHISAL1, TBC1D4, BCL7A, PTPN1, WWP2, ST6GALNAC5
